Paper: PMC5245884
Source: Rummagene, which extracts columns of genes from supplementary tables. Genes are given as human symbols even where the study used another organism, and not in the table's order.

Column: pone.0170160.s001.xls-Controls-Unnamed_1
Caption: by the corresponding hospitals. Clinical annotations were available for the series 3 and TCGA (**S1 Dataset**)  Expression and clinical data of human samples.(XLS)  Click here for additional data file
Genes (7): C2, C7, C3, C5, C4A, C6, C9

Column: pone.0170160.s009.docx-0-Gene_Name
Caption: by real-time qPCR using Sybr Green chemistry and specific primer sets (Table A in **S1 File**)  Supporting File including Supporting Tables.(DOCX)  Click here for additional data file
Genes (5): GAPDH, NUCLEOLIN, FBL, SNU13, NPM1
